Paper: PMC12643476 (part 1 of 2)
Gene lists read by software from the paper's tables and supplementary files (Rummagene). Names were converted to human gene symbols, whatever the organism studied; row order is not kept.

Column: vlaf055_supplementary_data.xlsx-FluAF-FluD8_Upstream_analysis-2000-2025_QIAGEN_All_rights_reserved
Genes (1648): MDM2, STAT5A, ACSS2, MFAP2, SFTPA1, MAPK7, MAPT, STOX1, THRAP3, CDKN1A, IL23A, SIRT6, WASHC1, HBEGF, RASSF1, NR1I2, PROX1, MAP3K1, MBD4, KDM4D, KLF4, WNT3A, NEUROG1, PROCR, ELF5, HYAL1, CD24, RANBP3L, USP10, ETV4, HTR2B, METTL4, FSHR, NUP62, SF3B1, SPARC, NCOA4, NMNAT1, IFNG, MYC, SPRY1, TDG, MED16, CBFB, ARHGAP5, TCF7L2, PPP1CA, MTOR, NFKB2, MAPK1, HIF1A, CLEC4G, MED20, EFNA1, ELF2, RAC1, TXNDC5, FOXP4, CBX7, KPNB1, SIM1, PAX1, ATF4, ZBTB17, PLAAT3, RRAS2, NCAPG2, GSR, GPR176, KLHL3, IL33, MED13L, SFRP1, WNT7A, NDRG3, ETV2, BMP7, ZIC3, IGF2BP2, MAP2K1, STAM, HAS2, SREBF2, TIGIT, IKBKB, HOXD3, HOXC9, NFAT5, TRIM71, PTK2, AR, PTPN11, NFATC1, LIMS2, EXT1, FOXF1, LY6K, ITPR1, WWOX, DIO3, RUNX3, MESP1, BCL6, EFEMP2, NTRK2, CDH1, ZEB2, USF1, AKR1C3, ARHGAP4, FOXA1, WWC1, NPHS1, TRPS1, STX2, INHA, KDM2B, GPC6, FOXD3, PRKAR1A, NFYA, BAG3, SEMA3D, ETV1, API5, RAB4A, CDKN1B, BTNL2, EIF3I, ZSCAN1, CCND1, TFDP1, SETBP1, ZNF528, TET2, S100A12, ATOH8, PLG, ROR2, TGFB2, FGF2, SETD7, TNFRSF1A, AHSG, GLIS3, OLR1, DGCR8, YWHAB, SMTNL1, PARM1, SND1, FGF21, CREM, MET, LRRFIP2, KDM5B, TNFAIP6, PDGFC, MEIS2, ZMPSTE24, IGFBP5, POU2AF1, SYT11, LIPE, WFS1, IL10, ELOVL5, FKBP10, CERS4, IRS1, ADIPOQ, BRAP, SENP1, SRF, CTBP1, GRIN2A, MRTFB, RELB, TEAD4, ZNF704, MAPK8, ESR1, DLC1, AMBRA1, RGS6, CDC42, PIK3CG, TSC1, EZH2, WBP2, RPS6KA3, SMO, MAP3K7, HUNK, PTCH1, PRKAA2, ANGPT2, EIF3E, SATB2, YY2, RNF2, ZNF714, ZNF276, ELAVL1, HOXA7, LAMA2, KSR1, PDCD10, AKTIP, RRP1B, ADAMTSL2, USP26, VGLL3, PPDPF, IKZF1, ETV5, ALDH2, GLI2, TGFBR2, BMPR1A, ELK3, ENO1, FKRP, IPO5, EMP2, FRS2, TERF2IP, ALK, SOX5, FABP5, FFAR3, CCN4, ADAMTS12, EDNRB, HDAC4, BIRC5, PCMT1, PGR, TWIST2, FUT4, HOXA9, VAV3, INHBE, CHD7, TGFBR3, CP, CD28, SAV1, YTHDF3, KMT2A, MED13, SLC12A2, BGN, MAP3K8, MBTD1, NPPA, NDRG1, VHL, SMARCB1, USP1, HOXC8, GATAD2B, PIWIL4, RBM20, MSX2, ZNF708, WNT5B, CIRBP, ENG, ACSL4, LRP5, PPARGC1A, HCAR1, ITK, FBXL5, COP1, FOXA2, PYGO2, LAMC1, SLC13A1, S100A8, VEGFC, NFIC, ENHO, PRDM16, LACTB, SLC25A13, PRAG1, HNRNPA2B1, TCF20, EPCAM, IL13, CDK8, TREM1, RAD21, KLF8, LSP1, FNDC5, ARID2, PHACTR1, TH, EXOSC5, CMTM3, ANAPC1, TEAD1, IHH, COL1A2, SPIN1, NIBAN2, DDX17, KDM3A, CACNA1C, BTRC, IKBKG, MIA, HNF1A, CSNK2A1, TP53BP2, PARP3, SMC3, BICC1, ADAM21, AHCY, FUBP3, OVOL1, JUN, PTPRR, TERT, STK11, BAHCC1, DNMT3A, BACH2, LMNA, PSEN1, SBDS, ANGPTL2, OXR1, MEN1, PAX3, EGF, SLC2A4, POU5F1, TBX18, FBXO32, FOXO4, TK1, MTBP, ABCG1, RGS4, NPHS2, DMRT1, WWP1, MAFK, GPR15LG, IGFBP2, HHEX, AJUBA, MAP7D3, PNO1, FAS, SNCA, NRCAM, GAS1, PELP1, SULF2, FAR1, MYPN, EAF1, FUT7, CHCHD5, TBX2, NEDD9, COL1A1, ARRB1, RAD51AP1, HIC1, WDR5, TMEM165, SERPINF1, WLS, EEF1D, NCOA5, DLL1, ADAMTS1, TTN, NCOA3, VIM, ACOX1, UCP1, DMBT1, TBX5, ANG, COLQ, FNIP1, PRKCI, BLK, PROKR1, SRFBP1, BDNF, LTBP4, PDGFA, ILF2, CAV3, ADAMTS18, IGF1, HOXA4, RC3H2, FN1, VDR, MMP2, FITM2, SGK1, NRXN1, PRKG1, HEY1, PTHLH, PIWIL1, TIMP1, BARX2, TRIM54, BCOR, IL2, STAT3, NOS2, RXRB, ADAM17, NFIB, TP53, SMARCC1, AZGP1, HDAC3, NODAL, LHX6, SRC, GRP, IL11RA, RGS7, KIRREL1, EGR3, PAX5, ITGB1, MAGOH, EPO, TPM1, LILRB1, SCX, CDH11, ALKBH5, WWTR1, CD209, NGEF, SETD1A, SMAD4, PRNP, RETNLB, MEF2D, INPPL1, IGF2, RAG2, UBE2E2, FOXO1, CBX5, AKT3, THRSP, RUNX2, MAPK9, BCL11B, TUG1, MEF2C, AXL, ALDH1A2, NPAS3, ARB2A, GCH1, MKI67, MIXL1, TFAP2B, LRP6, RFX3, EED, CX3CL1, CLDN6, PUM2, YAP1, CDHR1, CD82, PRKCD, FLCN, PRMT2, PPARA, GNA11, ERBB2, BCKDHA, BPIFB1, PAX2, CAMKK2, ZMIZ1, EPHA4, FERMT2, ADRA1B, CXCL12, TCOF1, CERS2, HOXD13, GRIN1, TBX21, ACSL5, HADH, CIP2A, DIO2, HNF4A, ADRB2, EFNA3, GATA6, ERN1, H1-6, CDK2AP1, CHUK, NR1H2, SMURF1, ZNF85, SALL4, MAT2B, FEV, ZC3H11A, KMT2D, PTH, GJA1, GDF9, LGR4, PNPLA8, POU4F2, KCNJ2, KDM8, RNF111, RTN4, RELA, IGFBP3, RASSF8, TBX4, HERC3, STRAP, TP73, RNF20, BSG, PAK1, WNT5A, MKNK1, SIRT1, TRAIP, BMP4, NEUROG2, PHTF2, LHX1, TNFSF13B, MYD88, PDGFRB, BLM, MYH9, FZD4, HMG20A, IDO1, SMURF2, MEF2A, SPRY2, COL6A1, MAFA, FA2H, YBX3, IGF1R, WNT1, NOTCH3, CTR9, SLC2A1, CCDC88C, CAMSAP1, HGS, ATP8B1, ADRB1, YY1, NLGN1, EGLN1, SP1, DRP2, PEAR1, TAL1, NR4A1, BMAL1, VCAN, CHI3L1, COPS5, MAFB, ASPM, POU4F1, KLF5, TRIM33, SRPK3, BMP2, SEMA3A, NKX3-1, RRP15, MAOA, RASAL2, APOE, MECP2, OR51E2, RHOJ, ATM, YBX1, ZMIZ2, PARP1, NOS3, IL7R, C1QBP, NSD3, RUNX1, TSHZ3, INSIG1, COX4I1, CSF3, MAPK3, ZFPM2, CNTF, CX3CR1, PTGS2, CLIC4, ATN1, CRIPTO, TIA1, HEMK2, PRKCB, ZNF100, ACTA2, RORC, FBXW7, H2BC17, DCN, PARPBP, ERP29, SPDEF, FGF9, GFI1B, LLGL2, DHH, SCARB1, USP36, SMAD1, SP110, MYB, CFAP52, ATP2B2, GYS2, LAMC2, EPHX2, NOSTRIN, E2F2, F2, PTGS1, PTEN, YTHDF1, LATS1, TAF4, CCN6, HDAC1, CBX4, LAMA4, PITX2, PEBP1, RDH10, SPINT1, IRS2, FZD8, SKI, BMI1, SIX5, PCYT1A, S1PR1, C9orf72, KLF2, FECH, MBD1, NDP, ADAMTS5, CCN5, NR4A2, BAP1, MAGI1, MMP1, KLF11, STIM2, FOXF2, EIF6, HSD11B2, PTCHD4, F5, STRN, PRKAA1, CEBPB, HEY2, GPR174, TBX1, ISX, LOXL1, BMP10, SYVN1, DYRK2, TET1, ESRRA, KCTD1, ALCAM, DMD, SPP1, PML, NSUN6, NCOA1, FOS, UCHL3, BRD7, SCRIB, HAND1, SMAD7, KRT18, RHO, GDF2, EIF4G2, MAPKAPK2, TBX3, HMGA1, TET3, TFF3, PRCP, HFE, PAX7, RFX1, GAS2L3, SOX9, MEOX1, ANTXR2, HAND2, HJV, AKT1, STK39, CBFA2T3, MMP9, GLB1, NF1, ID2, ANK3, CADM1, RORA, CXCR4, DES, EVC, LAMTOR1, FAT1, TEAD3, GLI1, ZBTB16, TENM1, INS, EPAS1, FBN1, CDK5RAP2, DDI2, CAPN3, FHL2, MITF, LRP1, ETS2, SS18, FOXL1, GCG, RAF1, RBM47, EZR, TWIST1, PPP3R1, FTO, PRDM2, FGF19, SHH, OGA, INHBB, IKZF2, STAT6, KDM4C, LEO1, GNAI2, HOXD10, NUPR1, LIX1, MAP3K3, NUP205, P2RX4, BRAF, DYSF, OXSR1, PRKD3, JUND, MKRN1, BMP1, KPNA2, MYL3, RB1CC1, JUNB, ASCL1, GDF11, IGSF11, AKAP12, MGAT3, CXCR3, SOX11, ERBIN, FGF8, NR4A3, POLR2M, PIM1, PBLD, FRMD6, GDNF, RNF5, PRKCSH, CYP1B1, UHRF2, RGS19, ZNF91, ISG15, S100A9, STK3, TRIM37, IL6, ERG, LGALS7, TCF3, DYRK1A, STUB1, NR1H4, ULK4, MFAP5, EREG, SEC23A, LAPTM5, ITGB6, DSTYK, NLRX1, ROCK1, MRAS, GSX2, MSI2, SIX1, EEF2K, HTR2A, ARF4, RPRD1B, RGMA, SKP2, CTSS, GADD45B, SFN, UGDH, CHADL, CCT6A, HOXA3, HECTD1, USP46, EFNA5, SMAD3, JPT2, USP37, CNR1, HNRNPK, USP44, CDK5R2, H1-1, ACKR3, GDF15, GNAQ, PROC, LIF, APP, CYP1A1, RFC4, NFYB, ZNF451, CRIP1, ACVR1, HEPH, BTG2, NUMBL, NPM1, TCF4, FGFR2, IKZF3, THAP11, TXNRD1, AURKA, ERBB4, ADAM10, NR1H3, THY1, THBS1, XBP1, PGAM2, GLDN, COL4A3, RBPJ, PLAU, FOXA3, GPR39, SREBF1, NANOG, SOX3, CDK19, PBX3, SERPINA6, PPIF, EPRS1, HNRNPU, BMPER, BAG1, PRKN, HOXC6, JAG1, AGT, LIN28A, CNTN1, IGF2BP1, ID3, NRG2, ILKAP, EPHB6, GMNC, RBP1, LMNB1, GALNT12, MECOM, SQSTM1, HIF1AN, MSTN, DLL4, FAM3B, LCAT, ATOX1, BRCA1, CLDN7, SFRP4, HTATIP2, CEP120, DNMT1, POSTN, NR3C1, MLX, SCNN1B, DST, BAALC, BMP6, ATP9A, HNF4G, HSPA9, TGFB1, KNG1, FANCC, DSCAML1, SNX27, GNA14, CSF2, HNRNPR, QKI, CEBPA, ANGPT1, CALCA, FSHB, ITGB4, GNAS, TGFB1I1, GHRHR, TRAF3IP2, MGA, TCF12, NGF, CTNND1, KEAP1, CFB, PA2G4, IPMK, PTP4A1, BHLHE40, ARID3A, HTR6, KAT5, ATP7B, MIEF2, USP7, EHMT2, EHF, CEACAM1, GMNN, RNH1, IL1B, MIB2, COX5B, C1QTNF1, ABL2, KAT2A, SMARCA5, APBB1, GSTT1, GOPC, MXI1, NOTCH4, FLI1, KIF23, REN, LAMB2, EBF1, SRA1, APLN, MKX, RXFP2, CCR2, LY6E, ITGB5, SEMA6A, STIM1, SCN9A, PLK1, RB1, GATA2, EFNA2, ZNF652, ORAI1, MYL9, DDIT3, AQP11, TAC1, BAMBI, ADGRE2, SOX7, WT1, TAFAZZIN, SYK, STAT5B, PDLIM2, HR, FOXM1, VEGFD, E2F4, WNT7B, GUCY1B1, ACTR2, UXT, DLK2, ST6GAL1, TGFBR1, INSR, DAB2IP, SLC16A2, S100A6, HSF1, SMAD2, TCF7L1, NDST1, DDX28, MYRF, FOXC1, NEK8, HTT, MYOCD, NR3C2, SLC4A5, RYBP, WNT4, COL17A1, KIF26B, ARHGAP44, PSMB11, DVL2, TFE3, RHOA, KDM3B, SMARCD3, CCNT1, GRHL2, CELF1, INHBA, EWSR1, PPBP, GAPVD1, JAK2, STAG1, SLC35D3, CR1L, E2F1, SORL1, PRKCZ, TPM3, TRPM4, SMARCAL1, STAT4, FGF20, F2R, RPL13A, HOXA5, SPTBN4, SSTR2, CLIC1, ATG5, MKKS, KLF3, MNT, LASP1, AIP, SELENOW, YAF2, HMOX1, STEAP3, CNOT12, LIMA1, SPRYD7, MYOC, VEGFB, PROP1, SMPX, SGCD, NCOR2, GIPC1, PHB2, NTRK3, MXD3, PCBP1, IGF2R, RET, INTU, MED12, MTF1, MCOLN1, MAPK11, CDH4, TRPC4AP, AMOTL1, ATF3, ANKRD1, GRIN3A, ISLR, SERPINH1, PLN, RPF2, ECM1, CDC73, ELOVL3, SERPINB7, RNF146, CST5, NPR2, RARA, ZEB1, DAG1, CCT2, UBA6, AMOTL2, PBX1, RAB27A, CDCA8, MAP2K7, SUZ12, NOTCH1, ROR1, EGFR, STK40, PRKDC, EOMES, RARG, ESRP1, SOX18, HEYL, MAPK14, GPR37, IL4R, LAMP2, CD46, MYZAP, GPRC5A, SEMA3C, KLF15, ADRA1A, STX18, ISL1, PPP1R14B, RGS2, PTGER2, IL17A, LEP, ZIC5, ARNT2, ZNF503, PDX1, ASF1A, TRA2B, PTPRB, TSLP, DICER1, BAZ2A, SETD2, NPR1, OTUB1, ZIC2, RBM17, DLX1, NF2, POR, RBM10, HIPK2, LMO2, UPF2, GHRL, MYOD1, MYCN, GNA12, RPTOR, FOXO3, ACVRL1, NEO1, LOXL3, FBLN5, CRYAB, GSK3B, PDK1, SEMA7A, VEGFA, IL23R, MAP3K10, ESR2, KRT17, EFNA4, FGFR4, LPA, H3-3A, PDCD5, CIC, PRKCA, DMP1, NR2E1, SLC15A4, DDX54, SOX17, CADPS, ZNF431, PTGES, TARDBP, ZBTB18, PPARG, CDCP1, GPC3, VANGL2, MPV17L, DSPP, SHOX2, KAT6A, TFCP2, FKBP5, DNMT3L, AGAP2, CYP26B1, MTA1, CLOCK, IRX2, SGPL1, CEP20, ABCC4, RAB7A, ZNF429, HRAS, IGF2BP3, ERBB3, SOX13, GLI3, MTDH, PRKAG3, CDK4, GPD1, NKX2-3, IQGAP2, ARID1A, TRIM41, USP21, PRELP, CXCL8, NKX2-5, SKIL, GSK3A, SLCO1C1, ILK, ITCH, ERF, NKX3-2, EHMT1, CREBBP, THRB, RYR2, STK24, TFEB, RCN3, E2F3, FREM1, HDAC2, SFTPC, BCAP31, MBD3, ABCB6, NFE2L2, SUCNR1, MAP3K9, SNAI1, TJP1, MBNL1, SOX10, KDM1A, S1PR4, MAX, HNF1B, CHD4, CASR, ELN, ZFHX3, ITGA5, SOX2, HGF, TRAF2, CREB1, MEIS1, FOLR1, NR1I3, EHD2, CCN3, UBE3A, FGF10, COL18A1, LUZP1, DVL3, RAB25, RNF220, SNAI2, TUBB4A, PIK3R1, TRIM24, EDN1, LMAN1, SOX6, ACADVL, PLAG1, GLIS2, PPARGC1B, INPP4B, PKHD1, NRG4, BMPR2, MAPK12, SIN3B, EHD1, GABBR2, ZC3H12A, CYGB, TIMP3, TAF10, E2F5, CCDC3, TNFRSF10B, POLA2, LOX, TRIM38, TRIM28, DHX36, TFPI2, IL4, TEAD2, MZF1, NLGN3, YOD1, NR1D1, NFIX, NCOA2, PDE3B, NKX2-1, ADRA1D, USP4, GATA3, MYO6, TGFA, SH3PXD2B, ESRRG, CCM2, PTH1R, TNFAIP8, TACSTD2, HINT1, SSTR3, FGFR3, TFAP2A, MCPH1, MYF6, COL5A1, GNB1, MAP3K4, DKK1, LILRB2, MACROH2A1, NUMB, ZFP57, F2RL1, ATRX, LYL1, ONECUT2, PPID, SIN3A, ARHGDIG, SPRING1, HSPD1, HAVCR1, H3-3B, NRP1, MAFG, MAML1, ALOX5, SLC22A5, TMEM107, CPXM1, BHLHA15, CDX2, TAF1C, CSRP3, ACTN4, BACE1, TFAP4, STK26, AMOT, SRGAP1, MBOAT7, SUFU, OGT, ZNF43, ZNF254, WNT3, ARHGAP31, PCSK9, APC, CUX1, FOXL2, LOXL2, EPHB4, FAM3C, CCN2, PRKG2, GPER1, OTUB2, ATAD2, NTRK1, HOXA10, TPH1, ANLN, MRTFA, RPN2, LCN2, AHR, FOSL1, ADORA2A, CIZ1, MYBL2, GCK, VASN, FOXC2, SOX8, GRB10, TFAP2C, NRAS, ETS1, XRCC5, EGR1, ARNT, MCL1, TNFSF12, STX3, OSM, MAPK13, DNAJB6, PRDM1, GRK3, BRD4, PRKCE, NTN4, TBL1XR1, SMAD5, CAV1, TP63, CUL3, LDHA, ICMT, NFKB1, CDX1, TBX6, KITLG, IL10RA, CGA, HSD17B4, BATF, SMARCA4, LDLR, ZNF665, NFKBIA, ODC1, PIK3CA, SMARCA2, VTN, FGF1, TNF, HOXA13, LDB1, MED1, CTNNB1, CCNF, GPR37L1, LATS2, MUC4, RAI14, H2AX, DNMT3B, CD53, CDON, PRAME, CDH3, APLNR, URM1, HUWE1, ARID4B, FERMT1, PREX1, UPK3A, NOG, SLC17A7, MASTL, IL1A, ELF3, IKZF4, AQP5, GNA15, DACH1, PDS5B, HMOX2, RBCK1, GATA4, KLF10, EGR2, SLC3A2, CDH2, FSTL1, NR1D2, TUBB1, IFT20, PIM3, ZBTB20, CALR, PDGFB, RABL6, RLIM, PBRM1, TDO2, SUPT5H, UTRN, EEF1A1, EP300, TGFB3, PIWIL2, LOXL4, POU2F1, CAPN6, IMMT, DSCAM, SEC63, SFRP2, ID1, ZNF217, AGRN, SRPK2, AGR2, SP3, NUDT21, SDCBP, LGALS3, ALOX12, SOX1, CDK6, NRG1, SOX4, FZD7, CDCA3, OXT, RAB23, UHRF1, RCAN1, FASN, LIN28B, PRLR, VGLL4, KIF4A, CELA3B, SMC1A, ZBED6, KLF6, TCF7, MARCKSL1, CCN1, CD9, GLIS1, BEST4, GPR35, PAK2, DSG3, CD44, GATA1, KRAS, CEBPD, ZDHHC2, SLC40A1, PIAS1, PSMG1, NREP, PKD1, PPP2CA, RXRA, SOD1, TBXT, FGFR1, VASP, GH1, MTO1, GSTO1, FGF7, DHX9, ZNRF3, RCE1, ATE1, ADCYAP1, ADAM12, EIF4E2, CASZ1, HLX, LEF1, PRL, SEMA4C

Column: vlaf055_supplementary_data.xlsx-FluMRSA-FluD7_Genes-2000-2025_QIAGEN_All_rights_reserved
Genes (551): NET1, EMP1, RFWD3, TCF12, PAXIP1, DOCK1, EBI3, AP1B1, SLC4A11, ZFTA, SLC6A13, PGF, ACSF2, CPNE8, FAM167A, EGFL8, TMPRSS2, DSE, TMEM202, FAT1, IL17RC, HMCN1, CELSR1, LRRC27, NCAPH, LCN2, SPIB, FPR2, PI4KA, TGFB3, PDGFD, PKIB, ADAM22, IFNLR1, KANK1, MRPS15, UCK2, RIN2, NCLN, SHTN1, CASTOR2, NOXRED1, SYNE2, C9orf43, P2RY2, B3GNT5, KLHDC4, MAP6, GOT1, POM121C, ZNF76, TMEM39A, COL15A1, DUSP3, ALDH3A1, ZNF385A, PMEPA1, STXBP5, MTCL2, MSANTD7, KLHL24, DKC1, IL12RB2, CCR7, CRIP1, SGSM2, ISCA1, PKMYT1, HDHD5, IL33R, DENND6A, LRP1, HSPH1, TSHZ1, SOD2, PTMA, HELZ, MYBBP1A, HUWE1, OGFOD3, NOMO3, CC2D2A, STX12, DNAAF3, ABI3BP, MAST4, NDRG1, GPR84, DOCK8, PDHA1, ETV6, TMEM109, GARIN1A, EBF1, HNRNPH3, ST8SIA4, TRIM9, MYL4, HEATR3, RAB32, TMEM245, NOB1, ERGIC3, ACVR1, BRI3, SAMD3, GCLM, PHB1, PI4K2A, ARHGAP21, MSH2, TXK, DAB2, FAAH, SLC12A9, CLDND1, ADGB, MREG, DDR1, IDS, PPAN, PSD3, ATP8A1, FYN, CCDC88A, CERS4, APOLD1, DNAH10, WDR4, BLNK, FLNB, IFI30, MYO1E, ZNF12, CTTNBP2NL, SLC31A2, HECTD2, THBS4, DDHD1, SYTL4, ZC3H12C, R3HDM1, TMED4, C1QTNF3, PRKX, GARIN4, EMB, KAT2A, CPNE5, RRAGD, PABPC4, NMNAT2, GDF15, PROS1, CLN8, CLDN1, GRAMD2B, TRIM62, GRK3, TAL2, PDK2, STAT5A, ENTPD7, TRERF1, KBTBD11, EXT1, MRC1, PPM1N, POMK, HOOK1, RAMP3, RND2, VASN, GALNT7, TLR5, BCL7A, LMNA, PLCB1, NCKAP5L, OPHN1, ELP3, SEMA3D, PJA1, ODC1, CDKL5, SLC35B1, TMEM40, ITM2C, SLC7A11, ZNF503, LDB1, ARHGEF40, ITIH1, FEM1B, INTS4, P2RY10, DGKE, CD4, ETV3, JMJD8, ACSS1, SYNE1, SPSB1, PEAK1, LY6D, CCN1, LPL, TEX2, MEGF6, CXCR5, AHR, HEATR5A, VAV2, CD74, DCK, CRTC3, NRG1, METAP2, TAOK3, GRAMD4, PLEKHG5, CAMP, HSPD1, VDR, HDAC5, SCO1, IPO4, NRIP1, SLC25A25, SLC30A5, SLC7A1, B4GALT6, DENND1A, PRPF19, PLOD3, WFDC1, TUBA8, TNFSF13, SHB, GRHL1, RNF157, IGSF8, RNF217, LIN9, NQO1, FRMD4A, HGSNAT, TNF, IL36G, SLC43A2, BANK1, HSD17B7, CPZ, DNAJC6, LRRC45, NTNG2, MYC, CNKSR3, BAG3, PMVK, FBXO32, ZDHHC21, CD19, PTGES, CD22, NAALAD2, NOC3L, BZW2, BACH2, SPINT1, SYNRG, SLC35B4, NEDD4L, SMARCD1, SDHAF1, PAX5, NLE1, SACK1G, CCS, USP5, SFMBT1, SGPP1, PRR12, TXNDC11, ATP2C1, MAP3K1, FGFR1, CLIC5, TPPP, KCNH4, PWP1, ANKRD66, TMEM123, EOMES, EGR2, CD63, IL6ST, TAMALIN, AHNAK, ZNRF3, DOCK10, ATOH8, CYTIP, USP10, MMP19, TCERG1, ADRA2A, ENTHD1, PDK3, POU6F1, EHD4, XBP1, SETDB2, FAM117B, STT3B, PTBP1, WDHD1, DACT1, MACO1, EPHA2, DEK, CD24, DNAJB14, TRAM2, SLC49A3, FAIM2, TOMM70, CLUH, OAF, LRRC8B, SEPHS2, NSUN4, INPPL1, RPS6KA2, RPL10A, SLC2A13, SMC3, SCP2, SYNGR2, ARC, ITFG2, SDC4, TMEM38B, IQSEC2, SND1, AMIGO3, SESTD1, KCTD3, DEDD2, CTSK, TCF7, C1orf21, ZNF667, F10, ARL15, SEC63, FAM20C, PELP1, CPOX, GADD45B, CRIM1, CLASP2, CLIP3, VOPP1, IKBKE, KLHL13, ARHGEF12, OPA1, FOSB, PPRC1, TMEM64, ELAC2, A1CF, LRP6, TNFSF11, DDX11, TMEM255A, SLC16A1, AMDHD2, PLXNB2, OLR1, RABL6, SUMF2, NOLC1, CASP6, E2F8, KCNK5, LRPAP1, MYO19, CD79A, PFKP, RAB3IL1, MACROH2A1, ADAM9, GPR65, FMNL2, EPOP, ELOVL5, RUNX3, COL14A1, FASN, TM4SF19, ZCCHC12, CELF4, LZIC, DNAH2, LRRC75B, HGF, TNFRSF8, FNIP2, NAGLU, ARAP2, CHD1L, LTA, RERG, APMAP, MICAL3, ATP2A2, RHOBTB2, OPTN, GTF2IRD2, RAB15, SERF1B, KLF4, TBC1D12, PHLPP1, PAPSS1, GBF1, FAM43A, GNPTAB, LRP8, FOXO1, KTN1, CHAD, PROK2, FLNC, THOP1, CHI3L1, SLC35D4, SPECC1L, MED29, IL1A, ST7, POF1B, SH3PXD2B, RECK, CDK5, STING1, CLCN5, DUSP10, FAM221A, VSIG4, FPR1, TIMM22, TOX3, CMTM3, SMAD3, SDAD1, TCF4, DPH6, ZBTB10, WDR62, GLT1D1, EPS8, ABCC1, TOM1L2, RHOBTB3, MTREX, RRP12, CD55, IL12A, HS6ST1, CSF1, TMEM131, ERLIN1, MAN1A1, CPEB4, CACNB3, PNPLA7, IRAK3, CSNK1G3, RAP1GAP, POU2AF1, CSF3, METAP1D, CCL24, CPEB3, CREB3L2, ERCC5, CPM, ADAM15, SATB1, MTHFR, DCUN1D1, ABCB1, CCDC126, HTT, HAUS5, CLEC4E, ERN1, ARHGEF10, EPB41, SEC24D, RNASE2, PPP3CB, SLC5A6, SLC12A7, PLET1, CIMIP4, RPL4, NR4A2, SRRT, ADCY6, AKAP9, LDLR, SMPD4, SULF2, HSPBP1, UBAP1, PLEKHG2, CHD6, NKRF, SCPEP1, ANAPC5, PTPN13, SPRY2, LAMA5, FBL, ZNF512B, SLC4A8, DDX56, EPHX1, BAIAP2, CAPRIN2, FSCN1, MEIS1, GAB1, PHKA1, OLFM1, TRIO, TIMM29, TBC1D4, CTNND2, NFIC, CAMSAP2, TNIP1, ALAS2, EDNRB, IKBIP, ABAT, RARS1

Column: vlaf055_supplementary_data.xlsx-FluMRSA-FluD7_UpstreamAnalysis-2000-2025_QIAGEN_All_rights_reserved
Genes (1298): C8orf76, RRAS2, COP1, IFNAR1, AP2M1, CD36, ARID2, FCGR1A, SULT1E1, MAPT, MGLL, UCHL3, FOXK2, TICAM1, FAS, IL1A, G0S2, IL7R, ALB, IKBKG, DDIT3, CCNT1, GPC3, MBP, CYFIP1, MIF, AKR1C3, POMC, SIN3B, PYCARD, CCNF, NCR2, RORC, LTB4R, TNIP1, TFAP2C, RPRD1B, APBA1, ARRB2, NUPR1, PROKR1, BAZ1A, PLAU, NOS1, RAB7A, PCLAF, GSTP1, MTA1, EDN1, BTNL2, SRGN, LDB1, RETN, BATF, STAM, SOST, ARL11, NODAL, PTPN6, NGF, TREM1, LILRB4, ARHGAP21, ZFP36, BEST4, ADRA1D, APOL1, PFKFB3, TAS1R3, ACOD1, IL22, NSUN6, BRD4, CCN5, PLAT, VEGFB, EGLN1, FSTL1, IRF2, IGFBP2, BACH2, GCA, CRBN, FBXO42, FUBP3, FLT3LG, CTBP1, ST14, GFRA2, NR0B1, AGT, SPI1, DBI, TRPC4AP, SETD4, ZFAT, QKI, ATXN3, GATA2, PF4, MAEL, SFRP2, CCR3, CEBPD, PCSK9, ERG, PLA2G2F, TYK2, NTRK2, KCNA1, ELAVL1, CTSG, PGS1, IL10RA, C3AR1, MYC, CHUK, FOXO1, DNMT3A, CHAF1A, ICOS, KCNJ2, PLCG2, MARCHF1, RRS1, NR3C1, TP53, SLC2A1, KLF6, TAFAZZIN, TCF3, SPON2, CNOT3, CORT, SETD7, SPARC, SIRPA, FERMT2, CD40LG, NKX3-1, NR2F6, IL6R, TLR9, INHA, DOP1B, HGF, PTPN11, ADAM12, MEF2D, TNFSF10, GFI1, GSTK1, HOXA5, HDAC1, MEF2C, IL15, DNAJC15, SP3, PAF1, ZC3H12C, CDC45, CTU1, LAT2, FLT3, MTA3, CBX5, BIRC2, EGR2, NECTIN3, IRF2BP1, ARHGAP31, FGF5, EHMT2, ATP8A2, JAK2, STAP2, SCARB1, EPAS1, CDKN1A, MLX, TRPV4, MAPK8IP3, UROS, NFKBIL1, EOMES, PNPLA2, PRF1, MSC, PHLDA1, EBF3, ULBP2, POPDC2, RUNX3, HNRNPD, ODC1, CD28, TNFSF11, ITIH1, LILRA3, TCF4, CPSF6, IL12B, BCHE, HMGB2, MYD88, NEIL2, RAG2, APOA4, KLF4, NEO1, NFKBIZ, PGR, CSF1, BRCA1, POR, UCHL1, FOXO4, IL11RA, NOS2, APOBEC3H, DRD2, CDK13, PNPLA8, ABCB10, TET1, TGFB1, HIF1A, CD300E, IFNG, LRP3, CLEC7A, AFF4, PTMA, STX18, LILRA2, APOC3, SFRP1, CAMP, PON2, PTX3, NDUFS4, ID2, TGFB2, ATN1, RNF31, GPR18, STAB1, ACAN, FOXA1, SCARB2, BRAF, SUPT4H1, EIF2AK4, KLRK1, GLI1, IL33R, PNN, SPHK2, IL5, GSTZ1, MUC1, ESRRA, MAPK12, NELFA, S100A16, CREG1, NOXO1, LCN2, PELP1, TLR3, OMG, MEDAG, SIAH1, OMA1, GAPVD1, CAMSAP1, MALT1, PRSS8, THBS1, LEP, PCBP2, CITED2, IL7, S100A9, DHX9, INTS11, ICAM1, ITIH4, CXCL13, TERT, PIK3CA, ATG16L1, PRELP, RPS19, FGF21, POPDC1, MMUT, TNPO3, BLOC1S6, EPHB1, RXRB, ZBTB10, OTUD5, ZC3H11A, CRLF2, SMYD5, CLEC11A, LCK, MSTN, PRL, SELENOS, MAPK13, CNBP, HELLS, LPL, SMAD3, ADRA1A, ZNF382, MAPK3, PTPN13, LRP5, MMP14, KRAS, UCP1, SERPINB3, H2BC17, RARA, SRP54, TNFSF9, CTCF, IKZF3, DOK2, CNTF, FOXP3, CYBB, PRDM2, CAPN3, JAG1, CLIC1, IL4, BMP7, STK11, FA2H, SSTR2, CREM, CUL3, LECT2, CERS2, FDPS, GCG, USP36, NOTCH1, VIPR1, GAS6, CDK9, BHLHE40, ZBTB16, ZFP36L1, RPL13A, MAPK8, PPARD, EHHADH, SOX4, ZNF668, APOC1, IL27RA, NKX2-1, TWIST1, ULK3, TCL1A, SSBP2, SLC39A8, GRM5, MMP19, WWTR1, SLC27A6, IRF6, MAPK1, MAP3K11, SOX11, FGFR2, ADAM17, KDM3A, CREBBP, IL17C, KDM1A, MKNK1, BCKDK, NEU1, GDF15, CYP7A1, PPP2R3A, CREB1, SIGIRR, PKD1, PRMT5, RPL15, RNF13, PPM1L, MAP3K14, NRAS, NXF3, GLIS3, NOD2, ENC1, DNASE1, DDX17, VENTX, NFKBIA, LTBP4, LEPR, ACSS2, OAZ1, EGLN2, BPIFB1, PDE3B, C5, PTH, CCR6, NPM1, PIM3, PLG, PLEK2, KLF11, BCAP31, SMAD4, LAMC1, NFKB1, THRB, SPNS2, RIPK3, TIPE1, TXK, CETP, RET, BMP6, TLR7, AFG3L2, LMO2, LPCAT2, SIRT6, IL12A, GPSM1, ELL2, PIAS1, KITLG, TRIM26, RIPK2, HSD17B4, PKNOX1, BRD2, PRKD1, H2AX, ATP5F1A, SLCO1C1, CEBPB, PRKDC, PPP3CA, ADCYAP1, FPR2, C1QTNF6, KLF2, AHSG, IRF8, HSPA1A, SATB1, AR, EPO, FANCD2, PIWIL4, SUPT20H, SLC7A5, FABP1, PTPRC, CCL4, BMP2, ARID1A, OGG1, PKM, B4GALNT1, TCF12, IPMK, CLTB, HMG20A, SLAMF7, GLUL, CHTOP, MAP3K8, RETNLB, USP1, ADORA2A, DPP4, MERTK, GPR174, BGN, ADA, IL38, EPOR, PARP2, CHD1, KRIT1, PLAAT3, PDK1, LYST, SERPINA1, APC, VDR, TLR8, EIF4EBP1, KLF8, FOXS1, ZNF24, SORL1, KLF3, NFKBIE, ITGAE, ZIC5, LMNA, NOP14, USP40, FOSL1, AIRE, A2M, INHBA, HBB, MMD, AKT3, IRAK4, APEX1, PCBP1, PRKCE, C5AR1, REL, PTPA, USP17L2, PLA2G4A, TNFSF13B, MYB, ESR1, PPP5C, ZEB1, MED1, NMRAL1, OLFM4, DPP9, GPAT4, ABCG1, GATA3, APP, CYB5R3, IL13, ZBTB14, IL6, MAOA, ERF, PRMT1, PIK3CG, ALKBH5, ATG5, MTOR, IKZF1, OCLN, ELF4, CX3CL1, CNOT9, PSMD14, KLF1, TLR4, TSPAN8, SCAP, F2RL1, CX3CR1, WWP2, GATA1, CALCA, SDC4, TSC2, SMAD7, RAC2, PTPRJ, MAGI1, ZC3H12A, F2, HDAC5, SYT11, RUNX1, PDE10A, ARNT, FGF1, PTGER4, NFAT5, FURIN, USP14, ALG2, USP10, LRRC32, GRM4, TICAM2, ADAMTS12, GDF11, SMC3, CYBA, ECSIT, NLRP3, CD44, STYX, BMP10, NCAPD3, ANKRD42, CD8B, LMNB1, ZDHHC17, APOE, HOXA4, CCL5, THPO, GPRC5A, EGR3, ADCY7, GHSR, GLIPR1, CLTA, STIM1, MYLIP, GPR84, ARID3A, ADRA1B, HLX, PAX7, FOXA2, LTBP2, FOXL2, MET, CLEC4E, IRF2BP2, MAZ, MAPK9, DNMT3B, FGF8, SENP3, TAC1, FGF10, WT1, STK40, GABARAP, EPHB4, SLC4A7, PARP3, NR1I3, PDYN, EGFR, RASSF1, CRYAB, TGM2, TLR2, SNX9, DEFB114, PML, AKT2, LGR4, SETDB1, CEBPE, TRIM28, LRRFIP2, RAB1B, UBA7, ARPC1B, WNT3A, ABCA1, XIAP, OGA, TRA2B, RIPK1, PTH1R, NCOA5, TNFRSF8, IDO1, MTTP, MYOC, TNFRSF1A, SND1, CDC42, BCAS3, GIP, CHRM1, ACVRL1, KCNN4, GLI3, TCF7L2, LEF1, LTBP1, P2RX7, SMARCA5, PRDM16, CDKN2A, VIP, AADAC, HOXA1, CIRBP, CCL19, CREBZF, KAT2B, RNASE2, IDH1, CBFB, BCL3, BAMBI, PER1, YAP1, KCNIP3, CENPX, SMC1A, BGLAP, WFS1, JUNB, LIPG, ADGRF5, GABARAPL2, IRAK3, CDK19, FUBP1, CXCR5, AP3B1, ERO1A, CD83, DUSP1, NFYA, SPIB, PRKAG3, KAT2A, INSR, FOS, PCMT1, RPF2, FGFR1, CLIC4, CCL22, CD180, ZEB2, CSK, RAD51, CADM1, CCN1, RXRG, F13A1, FASLG, F2RL3, KL, CCR1, STAT3, TSPO, CCDC50, BATF2, MARK2, GPS2, CDC37, SMAP2, WDR41, FABP5, CLEC4G, RARRES2, RPTOR, SHF, GNAS, SCRN1, AFP, ANGPTL2, TRIM38, PPP2CA, FASN, LRBA, CD4, IL25, RORA, MXI1, SENP1, TRAF3IP2, RFX2, IL10, ACOX1, CAVIN1, IL2, KDM8, CPSF3, UBE2E2, ANGPT2, IL18R1, HRAS, LILRB2, ZFPM1, PDPK1, CHCHD3, TRB, JAK1, GNB2, IGFBP7, MRTFB, LAPTM5, SMARCC1, RUVBL1, TCF7, SREBF1, ONECUT1, OSM, KAT5, TNFSF12, CLDN6, RPRM, RBCK1, CXCL17, NR5A2, TBP, ETS2, PSEN2, CXCR3, KCNE3, IFNL3, RC3H1, ARID5A, RANBP10, KDM2B, CLOCK, SH3KBP1, SRF, GPR65, RAMAC, E2F1, PRDM1, CYP2R1, GNAI3, PPP3R1, L2HGDH, PTPRR, MMP2, RPA2, NANOG, BCL2L14, FTO, TREM2, AKAP8, IL21R, HTT, POU5F1, F7, ARHGAP29, S100A10, PRKN, NDRG1, IL21, TEK, GUSB, GNB1, SNX8, IL27, SNCA, DPH5, CERK, JUP, TSHZ3, PIK3R2, ANKS1A, TLR5, RSPO1, NR1H2, SAR1A, EGR1, BTK, ATP8B1, ADCYAP1R1, CAPG, EBI3, JUN, TK1, SMARCA4, IRS2, FGFR4, POM121, TNNI3, TGFBR2, BNIP3L, CCT3, CTNNB1, FGF7, HSPB1, SLC15A4, TFEB, EEF1A1, RPS6KA3, CERS4, STAT1, TP73, DNMT1, N4BP1, DYSF, IL1RAPL1, NTRK1, STAT4, NKAP, NTRK3, GSTT1, BCOR, NFATC3, ITGB2, MFSD2A, CCND1, YY1, IZUMO1R, SGPL1, FBXW7, ERN2, SH3RF1, EIF2AK3, IGF1, MYBPC1, IL16, CD38, CYP1B1, C5AR2, FBXO32, RPL21, SOCS2, CRP, ATRX, UBE3D, GNA15, RBBP4, PDHA1, ANG, TNFAIP6, TOX, HSF1, CALU, CCDC88A, GLI2, GPRC6A, BDNF, RPN2, HCFC1, MC1R, CD40, STK17A, SIAH2, IKBIP, CARD9, EFNA1, HIVEP3, CPXM1, WASHC1, DUSP10, HIC1, SRD5A1, SCD, SIRT1, SFRP5, MSI2, POU2AF1, CISH, HPS1, ITCH, IRS1, PPARG, IL17A, PCYT1A, ADRB2, CXCL5, TFCP2L1, DMD, FAU, RFX1, TBC1D23, UBP1, NR4A1, ACP1, HCAR1, MED12, SALL4, SELE, ATP2A2, CFH, MAPK7, NR3C2, MMP9, MX1, FGF2, ZNF711, CASP8, S100A13, MMP11, IL1B, MAP2K1, INSIG1, NPC1, GNAI2, SARM1, LRPAP1, STAT5B, PANX1, ZBTB48, IGF2BP3, C1QTNF4, HNRNPA2B1, ZBTB7B, UCP2, KPNA4, SYVN1, SOCS6, MED13, FBLIM1, SMPD1, HMGB1, LIF, NR1I2, PRNP, PARK7, NCOA2, MAF, KEAP1, PSMB11, LTBR, EBF1, VEGFA, IL36G, USP11, PA2G4, PSMG1, LAMA5, RELB, ADAM10, IFNLR1, ESR2, RBM47, HAVCR2, PTBP1, OGT, SFTPA1, SLC7A11, BMAL1, TADA2B, CLN3, IL18, RRAD, IL36RN, ITGB1, PIM1, TBX21, ELOVL2, PER2, CYB561, ITGAM, NLRP10, MNT, FLII, AFF1, TRPM2, ANPEP, CSDE1, FOXO3, LLGL2, EIF6, SOX2, SAMD8, RBPJ, PPRC1, STAT6, RGS10, FRMD8, S100A8, SP4, EIF2AK1, YBX1, LITAF, DENR, POU2F1, SAP30, ADAP1, MAX, MAS1, AIMP1, LDHA, BMP4, GATA4, MYL2, SGPP2, PTGS1, NFATC2, NLRX1, PC, IL37, TFF3, CSF3, RB1, EXTL2, PTEN, GIPR, HIVEP1, PRKAA1, ILKAP, PTAFR, FBH1, GRHPR, SAR1B, CIP2A, GPNMB, TIMP3, RBX1, MBTPS1, STK4, CD24, INS, CSF2, USP19, LYN, LRP6, TUG1, CD244, MRTFA, FN1, EIF4B, CCDC88C, ID3, NR1H3, BTLA, RXRA, SP1, ENDOG, MAPKAPK2, EIF4E, MYCN, LGALS3, PTGES, GPER1, FADD, MMP8, RPS6KA5, STAT5A, PAX5, ARRB1, AZU1, NSMCE3, S1PR1, LDLR, ITK, AKT1, FNDC5, TNF, EIF4EBP3, FAT1, NFIL3, USP39, TYRO3, HNRNPA0, ABRAXAS2, LIPE, NUMBL, EZH2, TRAIP, CMTM7, TP63, SPRYD7, APOC2, SH3TC2, PADI4, GPR35, RNF5, MBD4, HHIP, UBAC2, NR1H4, MAFB, TNC, KDM5A, RELA, NMU, NRTN, ABCC8, AHR, CARD14, NFKB2, PLA2G2E, MST1R, LTF, CD47, CSF1R, CFTR, AP3D1, TDO2, GRP, ZBED6, GRN, BCL6, POU2F2, HNF4A, HSPA5, C6, C1orf35, LPAR2, IL2RG, PIK3R1, RNF138, ERBB2, DRC2, LRIG1, IL36A, DSCAML1, FAM117B, CD5L, EP300, CDK5R1, CHAF1B, IL33, IGF2BP1, NR2F1, CELSR3, PIN1, USP38, TBX5, CCL2, TET2, ANGPTL4, IKBKB, BSG, RBL2, CCL20, STAMBP, PPARGC1A, CHLSN, KRT17, LRP1, DAXX, CEBPA, SP110, HAVCR1, NCR1, NCOA3, SELENOI, IRF4, WNT5A, CD5, ETV5, NOSIP, PRKCA, SYT9, CR2, NPAS3, GNA12, ATF4, GABARAPL1, E2F5, OSCAR, PSEN1, MS4A1, AMD1, ERN1, MYF6, SLC40A1, RPS6KA4, ADARB2, SHCBP1, BAG3, NFATC1, STOML2, VANGL2, CD276, COL18A1, PTGS2, KDM4B, ZDHHC16, CTR9, NCOR2, IL3, OXTR, ABL2, BACH1, CDC73, MMP3, VASP, C3, TAC4, XBP1, SNAI1, ITGB7, CCR2, ETS1, NFAM1, NFE2L2, BAP1, PTGER2, RASGRF2, UGDH, FKBP10, CDK5, IKBKE, EGF, DSCAM, SOD3, MAPK14, MIMS1, GSK3B
